Paper: PMC8685689
Gene lists read by software from the paper's tables and supplementary files (Rummagene). Names were converted to human gene symbols, whatever the organism studied; row order is not kept.

Column: pnas.2023918118.sd04.xlsx-Phu_HA-Gene_names
Genes (55): ABCC9, AHCY, APLP2, ARSJ, B3GALT2, BRS3, CALM2, CAMK2D, CHST4, CP, CRTC2, CYGB, CYP21A2, E2F8, EDEM3, FKTN, FOSL2, GLP1R, GNPTG, GYG1, IL1B, INPP5J, IRS1, KCNJ8, KCNQ1, MAN1B1, MCFD2, MORC2, MYOZ2, NAV2, NDRG3, NDUFA11, NKX2-6, NKX3-1, OGDH, PHKA1, PIGG, PLA2G4A, PLB1, POMC, PPP2CA, PTGS2, RBKS, SCUBE1, SLC29A1, SMARCD3, SMTN, SPTBN1, ST3GAL2, STC1, STK40, SYNPO2, TRH, UBE2D1, WNT7A

Column: pnas.2023918118.sd04.xlsx-Psu_HA-Gene_names
Genes (51): ACADM, ADAMTSL1, AGPAT1, ASIC2, B3GALT2, BAZ1B, CHID1, CHRM4, DGKZ, DMTN, EPAS1, FGF5, FIGNL1, FLT1, GLO1, GLP1R, IKZF1, INPP5J, LMOD1, LOXL2, LRP4, MORC2, NANP, NAV2, NCF2, NPL, PAM, PEBP4, PGF, PIGF, PLA2G3, PLB1, PNPLA8, PPIP5K2, PPP1CB, PPP1R12B, PPP3CB, PRKCE, PRKN, RARG, RBKS, SEMA5A, SLC3A1, SMYD3, SOX6, ST3GAL2, ST8SIA4, TGFB3, TNS2, TSPAN12, VIPR1

Column: pnas.2023918118.sd04.xlsx-Ldi_HA-Gene_names
Genes (51): ACSL4, B3GALT2, CALM2, CHST6, CPNE1, DPAGT1, DRD5, FOSL2, GLO1, GLP1R, HMBS, IRS1, LOXL2, MAPK8IP3, MCAT, MCFD2, MDH1B, MEF2C, MGARP, MORC2, MTM1, MTMR1, MYOD1, NAA15, NDUFC1, NEFL, NKX2-6, NKX3-1, NOS2, NUCB2, PIGF, PIK3C2A, PLB1, PPP1CB, PRKCE, PTPRJ, PTPRT, RARG, RBKS, RPGRIP1L, SCUBE1, SEMA5A, SKI, SOX6, SRD5A1, STC1, SYNJ1, TGFB3, TMEM231, TNS2, TSPO

Column: pnas.2023918118.sd04.xlsx-Pru_HA-Gene_names
Genes (52): AAMP, ABCC9, ACADM, ACSL4, ALDOB, BRS3, CALM2, CAMK2B, CAMK2G, CCN2, COL8A2, DNAH5, EPB41, FASN, FOSL2, GCK, GLO1, GLP1R, GNLY, GNPTG, GYG1, IFT140, INPP5J, IRS1, KCNJ8, LRPPRC, MAPK8IP3, MCFD2, MGARP, MGAT4B, MORC2, MTM1, MTMR1, NAA15, NDUFC1, NDUFS4, NPL, PAM, PIGF, PLB1, PLCD3, PLPPR1, PNPLA2, PPP1CB, PRKCE, RBKS, SCUBE1, SMARCD3, SMTN, SOX6, ST8SIA4, SULT4A1

Column: pnas.2023918118.sd04.xlsx-Pat_HA-Gene_names
Genes (40): ABCC9, ACSL4, ANK1, CALM2, COX10, CYP17A1, DCXR, EPAS1, FAR1, FASN, GNB1, IKBKB, IRS1, KCNJ8, KCNQ1, KMT2E, MTM1, MTMR1, NADK, NDST2, NPL, NR5A2, PDE4D, PIGF, PIK3C2A, PLAT, PLB1, PNPLA2, PPP1CB, PRKCE, PRLR, RBKS, SCUBE1, SLC29A1, SLC3A1, SOX6, SPEF2, SPTBN1, SRPK2, SULT4A1

Column: pnas.2023918118.sd04.xlsx-Pma_HA-Gene_names
Genes (67): ABCA2, ABCC9, ACAD9, B3GALT2, BAZ1B, CALM2, CAMK2B, CAMK2G, CHST6, DCXR, DYRK4, FASN, FOSL2, FUT7, GAL3ST2, GCK, GLP1R, GRB10, IL15, IL1B, INPP4B, IRS1, KCNJ8, KCNQ1, KMT2E, LNPEP, MAP1B, MAPK8IP3, MCFD2, MGARP, MGAT4B, MTM1, MTMR1, NAA15, NANS, NCF2, NDST2, NDUFC1, NEU2, OGDH, P4HB, PARG, PARVB, PCYT2, PFKL, PHKA1, PLB1, PPIF, PPP1CB, SAMD8, SCUBE1, SENP2, SHB, SLC29A1, SLC2A1, SLC6A8, SLIRP, SOX6, SPTBN1, SRD5A1, SRPK2, THY1, TMEM150A, TMEM231, USP19, USP20, ZMIZ1

Column: pnas.2023918118.sd04.xlsx-Pmo_HA-Gene_names
Genes (46): ADAMTSL1, AIFM1, AOPEP, BTG1, C2CD3, CALCR, CBY1, CCNC, CRH, CYB5A, DCHS2, DCN, DDX17, DNAH5, EDNRB, EYS, FUT9, GRIN2B, HBA1, HBZ, IGFBP3, IKZF1, IMMP2L, ITGB8, KIF3A, KLF5, LARGE1, LOXL1, MGAT4C, MYDGF, NDST2, NDUFB1, NEU3, NPRL3, NRXN2, NSDHL, PEX5, PRKN, ROCK2, SEMA5A, SETD2, SLC23A1, SLC25A17, TH, TRIP11, ZP3
